Gene lists read by software from the paper's tables and supplementary files (Rummagene). Names were converted to human gene symbols, whatever the organism studied; row order is not kept.

Genes (20): FGF10 SERPINF1 IGF1 FGF9 PCBP3 SUSD3 COL9A2 RGCC CCDC85A KYNU COL2A1 ARHGDIB ADGRD1 F3 FGF7 VGLL3 ITIH6 COL11A2 PODN FAT3
Column: ijmsv15p1129.nxml--Gene_symbol; ijmsv15p1129.nxml--GEO_Accession
Caption: The IPA identified top upstream regulators for the **4**  Analysis of top dys-regulated genes in RA synovial tissue arrays from GEO datasetsNo. of specimen10 / 10Up-regulated mRNAFGF10PODNFGF7FGF9ADGRD1SERPINF1KYNUVGLL3IGF1PCBP3Down-regulated mRNASUSD3ARHGDIBITIH6F3COL11A2RGCCCOL9A2FAT3CCDC85ACOL2A1

Paper: PMC6097257
